Source: Rummagene, which extracts columns of genes from supplementary tables. Genes are given as human symbols even where the study used another organism, and not in the table's order.

Genes (1351): A1BG, A2M, A2ML1, ABAT, ABCC3, ABCD3, ABHD14B, ABI1, ABRACL, ACADL, ACAT1, ACAT2, ACLY, ACO1, ACO2, ACOT4, ACOT9, ACP1, ACP3, ACSS2, ACTA1, ACTB, ACTG1, ACTN1, ACTN4, ACTR1A, ACTR2, ACTR3, ADA, ADD1, ADH5, ADIRF, AFG3L2, AFM, AFP, AGL, AGR2, AGT, AHCY, AHNAK, AHNAK2, AHSA1, AHSG, AIFM1, AIMP2, AK1, AK2, AK3, AKR1A1, AKR1B1, AKR1C1, AKR7A2, ALAD, ALB, ALCAM, ALDH16A1, ALDH1A1, ALDH1L1, ALDH2, ALDH3A2, ALDH7A1, ALDH9A1, ALDOA, ALDOC, ALOX12B, ALOX15, ALOX5AP, ALYREF, AMBP, ANK3, ANKRD13B, ANKRD22, ANKRD35, ANP32A, ANPEP, ANXA1, ANXA11, ANXA2, ANXA4, ANXA5, ANXA7, ANXA8, ANXA9, AP1B1, AP1G1, AP1M2, AP2A1, AP2A2, AP2B1, AP2M1, APEH, APEX1, APMAP, APOA1, APOA2, APOA4, APOB, APOC3, APOE, APOH, APRT, AQP3, ARCN1, ARF1, ARF4, ARF6, ARFIP1, ARHGAP1, ARHGAP9, ARHGDIA, ARHGDIB, ARL1, ARL8B, ARMC10, ARPC1A, ARPC1B, ARPC2, ARPC3, ARPC4, ARPC5, ARPC5L, ARRB1, ASPH, ASPRV1, ASS1, ATL3, ATOX1, ATP12A, ATP1A1, ATP1B1, ATP2A2, ATP2B1, ATP2C1, ATP5F1A, ATP5F1B, ATP5F1C, ATP5F1D, ATP5PB, ATP5PD, ATP6V1A, ATP6V1B2, ATP6V1E1, ATP6V1G1, AZI2, AZU1, B2M, BAG3, BAIAP2, BANF1, BCAP31, BCAS1, BCAT2, BCL2L13, BDH2, BGN, BLVRB, BPIFA1, BTF3, C1QBP, C1orf116, C3, C4A, C6orf132, CA1, CA11, CA2, CACYBP, CAD, CALM1, CALM2, CALM3, CALML5, CALR, CALU, CAMK2D, CAND1, CANX, CAP1, CAPG, CAPN1, CAPN2, CAPN5, CAPNS1, CAPZA2, CAPZB, CARHSP1, CASP14, CASP6, CAST, CAT, CAVIN1, CBR3, CCDC170, CCT2, CCT3, CCT4, CCT5, CCT6A, CCT7, CCT8, CD14, CD177, CD2AP, CD44, CD46, CD47, CD59, CD9, CD99, CDC37, CDC42, CDH1, CDH13, CEACAM1, CEACAM21, CFB, CFD, CFH, CFI, CFL1, CGN, CHCHD2, CHCHD3, CIAPIN1, CIB1, CISD1, CISD2, CKAP4, CKB, CKMT1A, CLCA1, CLDN4, CLEC3B, CLIC1, CLIC3, CLINT1, CLTA, CLTB, CLTC, CLU, CMAS, CMBL, CMPK1, CMPK2, CNDP2, CNFN, CNIH2, CNN2, CNOT12, CNP, CNPY2, COBLL1, COL14A1, COL1A1, COL3A1, COL6A1, COL6A2, COL7A1, COMT, COPA, COPB1, COPB2, COPG1, COPS4, COPZ1, CORO1A, CORO1B, CORO1C, COTL1, COX4I1, COX5A, COX6A1, COX6C, COX7A1, COX7A2, COXFA4L3, CP, CPB2, CPNE1, CPNE3, CRABP1, CRABP2, CRIP2, CRISP3, CRKL, CRNN, CRYAB, CRYBG1, CRYM, CS, CSE1L, CSN1S1, CSN2, CSN3, CSNK1A1, CSRP1, CST3, CST6, CTNNA1, CTNNB1, CTNND1, CTSB, CTSD, CTSL, CTTN, CUTA, CYB5A, CYB5B, CYB5R3, CYCS, CYFIP1, CYP4B1, CYRIB, CYSRT1, DAD1, DARS1, DBI, DBNL, DCN, DCPS, DCTN1, DCTN2, DCXR, DDAH2, DDB1, DDOST, DDT, DDX1, DDX17, DDX39B, DDX3X, DDX60, DECR1, DEGS2, DENR, DHDH, DHRS11, DHX15, DHX9, DKC1, DLAT, DLD, DLST, DMBT1, DNAH1, DNAJB1, DNM2, DOCK11, DPP3, DPY30, DPYD, DSC3, DSG1, DSG2, DSG3, DSP, DSTN, DUOX1, DUOX2, DUOXA1, DYNC1H1, DYNC1I2, DYNLL2, DYNLRB1, ECHDC1, ECHS1, ECM1, EEF1A1, EEF1B2, EEF1D, EEF1E1, EEF1G, EEF2, EFHD2, EFTUD2, EGFR, EHD1, EHD2, EHD4, EIF1, EIF2S1, EIF2S2, EIF2S3, EIF3A, EIF3B, EIF3D, EIF3F, EIF3H, EIF3I, EIF3L, EIF4A1, EIF4A2, EIF4A3, EIF4ENIF1, EIF4G1, EIF4H, EIF5A, EIF6, ELANE, ELAVL1, ELOB, EMD, EML2, EML4, ENO1, EPB41L1, EPHX1, EPHX2, EPPK1, EPRS1, EPS8L2, ERAP1, ERH, ERLIN2, ERO1A, ERP29, ESD, ESYT1, ESYT2, ETFA, ETFB, ETHE1, EVPL, EWSR1, EZR, F11R, F12, F2, FABP5, FADD, FAF2, FAH, FAM107B, FAM111A, FAM25A, FARP1, FASN, FAU, FBL, FCGBP, FCN2, FDPS, FERMT3, FETUB, FGA, FGB, FGD3, FGFBP1, FGG, FH, FIS1, FKBP11, FKBP1A, FKBP3, FKBP4, FLG2, FLII, FLNA, FLNB, FMO2, FN1, FRMD4A, FSCN1, FTH1, FUBP1, FUS, G3BP1, G6PD, GALK1, GALM, GANAB, GAPDH, GASK1A, GBA1, GBE1, GC, GCLC, GDI1, GDI2, GFPT1, GFUS, GGCT, GIMAP4, GIPC1, GLG1, GLIPR2, GLO1, GLUD1, GMDS, GMFB, GNAI1, GNAI2, GNAI3, GNAQ, GNAS, GNB1, GNB2, GNG12, GOLM1, GOT1, GOT2, GPA33, GPD1L, GPD2, GPI, GPRC5A, GPX1, GRHPR, GSDMA, GSN, GSPT1, GSR, GSS, GSTK1, GSTM3, GSTO1, GSTP1, GYG1, H1-0, H1-10, H1-4, H2AC6, H2AZ2, H3-3A, H3C1, H4C1, H6PD, HACD2, HADH, HADHA, HADHB, HBB, HDGF, HEBP1, HEBP2, HINT1, HIP1R, HK1, HK3, HMGA1, HMGB1, HMGB2, HNMT, HNRNPA1, HNRNPA2B1, HNRNPA3, HNRNPAB, HNRNPC, HNRNPD, HNRNPF, HNRNPH1, HNRNPH3, HNRNPK, HNRNPL, HNRNPM, HNRNPR, HNRNPU, HNRNPUL2, HP, HP1BP3, HPX, HRAS, HRG, HSD11B1, HSD11B2, HSD17B1, HSD17B10, HSD17B12, HSP90AA1, HSP90AB1, HSP90B1, HSPA1B, HSPA2, HSPA4, HSPA5, HSPA6, HSPA8, HSPA9, HSPB1, HSPB6, HSPD1, HSPE1, HUWE1, HYI, HYOU1, IDH1, IDH2, IDH3A, IDH3B, IDH3G, IFIT3, IGBP1, IL1B, IL1RN, ILF2, ILF3, IMMT, IPO5, IPO7, IPO9, IQGAP1, ISG15, ITGAX, ITGB1, ITGB2, ITIH1, ITIH2, ITIH4, IVL, JCHAIN, JPT2, JUP, KARS1, KHDRBS1, KHSRP, KIF19, KIF5B, KLK10, KLK14, KNG1, KPLCE, KPNA4, KPNB1, KPRP, KRT1, KRT10, KRT12, KRT13, KRT14, KRT15, KRT2, KRT3, KRT31, KRT35, KRT36, KRT4, KRT5, KRT7, KRT72, KRT77, KRT78, KRT79, KRT8, KRT80, KRT84, KTN1, KYAT3, LAD1, LALBA, LAMTOR1, LAMTOR5, LANCL1, LAP3, LASP1, LBR, LCN1, LCN2, LCP1, LDHA, LDHB, LDHD, LGALS3, LGALS4, LGALS9, LIMA1, LIN7C, LIX1L, LMAN1, LMAN2, LMNA, LMNB1, LMNB2, LMO7, LOC102724594, LPO, LPP, LRBA, LRG1, LRRC59, LRRFIP1, LSM2, LSP1, LTA4H, LTF, LUC7L2, LUM, LXN, LYN, LYPD3, MACROD1, MACROH2A1, MAL2, MAOA, MAP4, MAPK1IP1L, MAPK3, MAPRE1, MARCKS, MAT2A, MAT2B, MATR3, MCM3, MDH1, MDH2, MDK, MECOM, MFGE8, MGST1, MGST3, MIF, MMP8, MORC3, MPO, MRI1, MSN, MT-CO2, MTAP, MTCH2, MTHFD1, MTPN, MUC1, MUC4, MUC5AC, MUC5B, MVP, MX1, MX2, MYBBP1A, MYH14, MYH9, MYL6, MYO1C, MYO5B, MYO6, MYOF, MYZAP, NACA, NAGK, NANS, NAP1L1, NAP1L4, NAPA, NAPRT, NARS1, NASP, NCCRP1, NCKAP1, NDRG1, NDRG2, NDUFA10, NDUFA7, NDUFA8, NDUFB9, NDUFC2, NDUFS1, NDUFS5, NDUFS6, NDUFS8, NDUFV1, NDUFV2, NDUFV3, NEBL, NECTIN1, NECTIN4, NEDD8, NHERF1, NIBAN1, NIBAN2, NIPSNAP3B, NIT2, NLRX1, NME1, NME2, NME3, NONO, NOP56, NOP58, NPEPPS, NPM1, NPY, NQO1, NSF, NSFL1C, NUCB1, NUCB2, NUCLEOLIN, NUDT21, NUMA1, NUTF2, OAF, OAS1, OAS2, OGN, OLA1, OLFM4, ORC1, OSBP, OSTC, OSTF1, OTUB1, OXSR1, P4HB, PA2G4, PABPC1, PACSIN2, PADI1, PAFAH1B1, PAFAH1B2, PAFAH1B3, PAK2, PAOX, PARK7, PCBP1, PCBP2, PCMT1, PCNA, PCOLCE, PCYOX1, PDCD10, PDCD4, PDCD6, PDCD6IP, PDGFRA, PDHB, PDIA4, PDIA6, PDLIM1, PDLIM2, PDLIM5, PDS5A, PDXK, PDZK1IP1, PEA15, PEBP1, PEPD, PFKL, PFN1, PGAM1, PGD, PGK1, PGLS, PGLYRP1, PGM1, PGM2, PGM3, PGM5, PGRMC1, PHB1, PHB2, PHGDH, PHPT1, PICALM, PIN1, PIP, PIR, PITPNA, PKM, PKP1, PKP2, PKP3, PLAT, PLCD1, PLEC, PLG, PLIN3, PLP2, PLS3, PLSCR1, PLXNB2, PML, PMM2, PMPCA, PNLIP, PNP, PNPO, PODN, POF1B, POR, POSTN, PPA1, PPIA, PPIB, PPIC, PPID, PPIL3, PPL, PPP1CA, PPP1CB, PPP1R13L, PPP1R7, PPP2CB, PPP2R1A, PPP2R2A, PPT1, PRDX1, PRDX2, PRDX3, PRDX4, PRDX5, PRDX6, PREP, PRKACA, PRKAR2A, PRKCD, PRKCSH, PRMT1, PRPF19, PRPF8, PRPS2, PRSS1, PRSS27, PRTN3, PSAP, PSAT1, PSMA1, PSMA2, PSMA3, PSMA5, PSMA6, PSMA7, PSMB1, PSMB2, PSMB3, PSMB5, PSMC1, PSMC2, PSMC3, PSMC4, PSMC5, PSMC6, PSMD1, PSMD11, PSMD13, PSMD14, PSMD2, PSMD3, PSMD4, PSMD5, PSMD7, PSMD8, PSMD9, PSME1, PSME2, PSMF1, PTBP1, PTGES, PTGES3, PTMA, PTN, PTPA, PYCR3, PYGB, PYGL, PZP, QDPR, QSOX1, RAB10, RAB11B, RAB11FIP1, RAB14, RAB21, RAB25, RAB27A, RAB27B, RAB2A, RAB3D, RAB5A, RAB5B, RAB5C, RAB6B, RAB7A, RAC1, RAC2, RACK1, RAD23B, RALB, RAN, RANBP1, RAP1A, RAP1B, RARS1, RBBP4, RBM14, RBM3, RBM39, RBMX, RBP1, RBP4, RCC2, REEP5, RETN, RHCG, RHOA, RHOG, RIDA, RIGI, RNF213, RNH1, RNPEP, RO60, RPE, RPIA, RPL10, RPL10A, RPL11, RPL12, RPL13, RPL13A, RPL14, RPL15, RPL17-C18orf32, RPL18, RPL18A, RPL19, RPL21, RPL22, RPL23, RPL23A, RPL24, RPL26, RPL27, RPL27A, RPL28, RPL29, RPL3, RPL30, RPL31, RPL32, RPL34, RPL35, RPL37A, RPL38, RPL39, RPL4, RPL5, RPL6, RPL7, RPL7A, RPL8, RPL9, RPLP0, RPLP1, RPLP2, RPN1, RPN2, RPRD1B, RPS10, RPS11, RPS12, RPS13, RPS14, RPS15A, RPS16, RPS17, RPS18, RPS19, RPS2, RPS20, RPS21, RPS23, RPS24, RPS25, RPS26, RPS27A, RPS28, RPS3, RPS3A, RPS4X, RPS5, RPS6, RPS7, RPS8, RPS9, RPSA, RPTN, RRBP1, RTCB, RTN3, RTN4, RUVBL1, RUVBL2, S100A10, S100A11, S100A12, S100A14, S100A16, S100A2, S100A6, S100A7, S100A8, S100A9, SACK1H, SAFB, SAMD9, SAMHD1, SARNP, SBSN, SCAMP1, SCAMP2, SCARA3, SCARB2, SCEL, SCIN, SDC1, SDHA, SDHB, SDS, SEC13, SEC24C, SEC31A, SEC61A1, SELENBP1, SEPTIN11, SEPTIN7, SEPTIN8, SEPTIN9, SERBP1, SERPINA1, SERPINB1, SERPINB10, SERPINB12, SERPINB5, SERPINB6, SERPINB8, SERPINC1, SERPIND1, SERPINF1, SERPINF2, SERPING1, SERPINH1, SET, SF1, SF3B1, SF3B3, SFN, SFPQ, SGTA, SH3BGRL, SH3BGRL3, SH3BP1, SH3GL1, SH3KBP1, SKP1, SLC25A11, SLC25A13, SLC25A20, SLC25A3, SLC25A5, SLC25A6, SLC27A4, SLC3A2, SLC44A1, SLC4A1, SLC6A14, SLC75A1, SLK, SLPI, SMARCC2, SMC3, SMPDL3B, SND1, SNRPD1, SNRPD3, SNRPE, SNU13, SNX2, SOD1, SOD2, SORD, SPINT1, SPP1, SPR, SPTAN1, SPTBN1, SPTBN2, SPTLC1, SPTLC2, SQOR, SRC, SRI, SRRT, SRSF1, SRSF2, SRSF3, SRSF6, SRSF7, SSB, SSH3, SSR3, SSR4, ST13, STAG2, STARD10, STAT1, STIP1, STK10, STK24, STOM, STOML2, STRAP, STT3B, STX12, STX5, STX7, STXBP2, SUCLG1, SUCLG2, SULT2B1, SUMO2, SUN1, SUN2, SURF4, SYK, SYNCRIP, SYNGR2, SYPL1, SYTL1, TACSTD2, TAGLN2, TALDO1, TAP2, TAPBP, TARS1, TAX1BP3, TCN1, TCOF1, TCP1, TDRD1, TECR, TES, TF, TFRC, TGM1, TGM2, TGM3, THRAP3, THY1, THYN1, TJP1, TJP2, TKFC, TKT, TLN1, TM9SF2, TMED10, TMED7, TMED9, TMEM33, TMEM40, TMEM43, TMOD3, TMPO, TMPRSS11B, TMPRSS11D, TMSB10, TMX1, TNFAIP8, TOLLIP, TOM1, TOMM70, TOP1, TOP2B, TOR1AIP1, TPD52L2, TPI1, TPM1, TPM2, TPM3, TPM4, TPP1, TPPP3, TPT1, TRA2B, TRANK1, TRIM23, TRIM25, TRIM28, TRIM29, TSN, TSPAN1, TSPO, TST, TSTD1, TTC38, TTLL12, TTR, TUBA1B, TUBA4A, TUBB, TUBB4B, TUFM, TWF1, TWF2, TXN, TXNDC5, TXNL1, U2AF2, UBA1, UBA2, UBA3, UBE2L3, UBE2L6, UBE2V1, UGDH, UGP2, UGT1A6, UMOD, UNC13D, UPP1, UQCR10, UQCRB, UQCRC1, UQCRC2, USH2A, USO1, USP14, USP5, VAMP3, VAMP8, VAPA, VAPB, VARS1, VASP, VAT1, VCL, VCP, VDAC1, VDAC2, VIM, VKORC1, VPS29, VPS35, VPS4B, VTA1, VTN, WARS1, WDR1, XDH, XPO1, XPO5, YARS1, YBX1, YWHAB, YWHAE, YWHAG, YWHAH, YWHAQ, YWHAZ, ZFC3H1, ZG16B, ZNF185
Column: 41598_2019_49597_MOESM1_ESM.xlsx-Table_S1-Unnamed_1
Caption: to Biomart and converted to 1361 human specific Ensembl gene IDs (http://useast.ensembl.org/biomart)9 (Supplemental Table **S1**)  Table S1, Table S2, Table S3, Table S4

Genes (24): ALOX5AP, COPG1, CSRP1, FGFBP1, FIS1, H1-4, HIP1R, IDH3G, ITGB2, KYAT3, LAMP1, LAMTOR1, MYZAP, NDUFV1, OXSR1, PDS5A, RAB5A, SCAMP1, SLPI, SMC3, SPTLC2, SSR4, STX12, UTP4
Column: 41598_2019_Article_49597.nxml--Gene_symbol
Caption: cluster analysis revealed distinct clusters of samples by postnatal day (Fig. 3). There were **2**  Proteins Unique to PND 2 or PND 16Detected only in PND 2 swab samplesLAMTOR1SPTLC2OXSR1SSR4MYZAPIDH3GSCAMP1STX12SEC. 24 CLAMP-1FIS1SLPICSRP1NDUFV1HIP1RKYAT3RAB5AFGFBP1COPG1SMC3ALOX5APHIST1H1EPDS5AITGB2Detected only in PND16 swab samplesCIRH1A

Paper: PMC6744447
